Source: Rummagene, which extracts columns of genes from supplementary tables. Genes are given as human symbols even where the study used another organism, and not in the table's order.

Genes (915): ABCA2, ABCC3, ABCG1, ABHD15, ABLIM2, ABLIM3, ABR, ACHE, ACP5, ACSS1, ADAM33, ADAM8, ADAMTS14, ADAMTS2, ADAMTS8, ADAMTSL2, ADAMTSL5, ADAP1, ADCY4, ADGRA1, ADGRB1, ADIRF, ADM5, ADORA1, ADRA2B, AFAP1L1, AFAP1L2, AGAP1, AGAP2, AGAP3, AGPAT2, AHNAK2, AIF1L, AIRE, ALDH1A3, ALOX15, ALOXE3, ALX1, ALX3, ALX4, ANGPTL4, ANKLE1, ANKRD33B, ANKRD34A, ANKRD35, ANKRD63, ANKRD65, ANO1, ANO9, ANXA2R, AP1M2, APC2, AQP5, ARHGAP27, ARHGAP45, ARHGAP8, ARID3C, ARMC7, ARRDC2, ARSI, ARTN, ASB13, ASCL2, ASCL5, ASIC4, ASPG, ATOH8, ATP2A3, B3GNT7, B3GNT9, B4GALNT1, B4GALNT3, BAALC, BAIAP3, BARX1, BARX2, BCL3, BCL6B, BEGAIN, BEST1, BHLHA9, BHLHE23, BLVRB, BMP7, BOK, BRSK2, C11orf96, C19orf33, C19orf73, C1QL1, C1QL4, C1QTNF1, C1QTNF12, C1QTNF5, C1orf167, C2orf81, C3orf52, C8orf82, C9orf50, CA12, CABIN1, CABP7, CACNA1G, CACNA1H, CALY, CAMKK1, CARD10, CARNS1, CASKIN1, CASZ1, CATSPERZ, CAV1, CAV2, CAVIN1, CAVIN3, CBLC, CBX4, CBX7, CBX8, CCDC102A, CCDC170, CCDC177, CCDC184, CCDC78, CCR10, CD300A, CD34, CDC42BPG, CDC42EP5, CDC50B, CDH13, CDH15, CDH23, CDH3, CDKN1A, CDX1, CEBPB, CELF2, CELSR1, CELSR3, CEND1, CERCAM, CES4A, CFAP276, CFAP92, CFAP97D1, CHODL, CHPF, CHRD, CHRDL2, CHRM4, CHRNA4, CHRNB1, CHRND, CILP2, CKB, CLCF1, CLDN4, CLDN6, CLDN7, CLDN9, CLIC3, CLMP, CNTNAP1, COL11A2, COL12A1, COL15A1, COL18A1, COL1A1, COL20A1, COL27A1, COL7A1, COL9A3, COLEC12, COPZ2, CORO2B, CORO6, COX6A2, COX6B2, COX7A1, COXFA4L2, CPNE5, CPNE7, CPXM1, CPZ, CRABP1, CRACR2B, CREB3L1, CREB5, CRH, CRIP1, CRLF1, CTDSP1, CXCL12, CYB561, CYGB, CYP1B1, CYP26A1, CYP26C1, CYP2S1, CYS1, DACT3, DENND3, DES, DGKA, DGKZ, DHH, DLEC1, DLK1, DLL1, DLL4, DLX1, DLX2, DLX3, DLX4, DLX5, DLX6, DMRTA2, DNAJC22, DNASE1L2, DNLZ, DOC2A, DOC2B, DOK7, DPF1, DSCAML1, DTX1, DUSP3, EBF2, EBF3, ECEL1, EDN3, EEF1A2, EEF2, EFCC1, EFNA1, EFNA3, EGR1, EHBP1L1, ELAPOR1, ELOVL3, EMILIN3, EML2, EMX1, EMX2, ENO2, ENTPD2, EPCAM, EPDR1, EPHX3, EPN3, EPOP, EPOR, EPS8L1, ERFE, ESPN, ESRP2, ETV4, EVX1, F2RL1, FAIM2, FAM107A, FAM120B, FAM131B, FAM131C, FAM133B, FAM174B, FAM20C, FAM229A, FAM47E, FAM47E-STBD1, FAM78A, FBP1, FBXL8, FBXO32, FGF11, FGF18, FGF19, FGF3, FGFR3, FIBCD1, FLI1, FLT3LG, FLT4, FMNL1, FNDC5, FOS, FOSB, FOSL1, FOXA3, FOXC2, FOXD1, FOXD2, FOXD3, FOXE3, FOXF1, FOXF2, FOXH1, FOXJ1, FOXL1, FOXN4, FOXO6, FRAT1, FRAT2, FSCN2, FSTL3, FUT1, FXYD5, FXYD7, FZD5, FZD9, GADD45B, GAL3ST4, GALNT9, GAS6, GATA3, GATA5, GBGT1, GBX2, GCOM1, GDF7, GFER, GFPT2, GIPR, GJC2, GJD3, GLIPR2, GMPR, GNAS, GNG13, GNG8, GP1BB, GPR132, GPR150, GPR25, GPR62, GPR78, GRAMD2A, GRHL1, GRIN2D, GRIN3B, GSC, GSE1, HAGHL, HAND2, HAP1, HAPLN3, HCN2, HES2, HES4, HES5, HES6, HES7, HEY1, HEYL, HHIPL1, HIC1, HJV, HMX1, HOXA1, HOXA10, HOXA11, HOXA13, HOXA2, HOXA3, HOXA4, HOXA5, HOXA6, HOXA7, HOXA9, HOXB1, HOXB2, HOXB3, HOXB4, HOXB5, HOXB6, HOXB7, HOXD1, HOXD10, HOXD11, HOXD12, HOXD13, HOXD4, HOXD8, HOXD9, HR, HS3ST6, HSD11B2, HSF4, HSPA12B, HTRA1, HTRA3, HTRA4, ICAM1, ICOSLG, IDUA, IFITM1, IFITM10, IGF2, IGFBPL1, IGSF9B, IL11, IL27RA, IL6R, INKA2, INSRR, IRX2, IRX3, IRX4, ISL1, ISL2, ISLR2, ITGA2B, ITGA3, ITGA6, ITGA7, ITGA8, ITGB3, ITPR3, IZUMO1, JAG2, JPH3, JPH4, KAZALD1, KCNAB3, KCNC1, KCNF1, KCNIP2, KCNIP3, KCNJ9, KCNK15, KCNK3, KCNK4, KCNK6, KCNQ2, KCNQ4, KDELR3, KDM5B, KHK, KIAA1755, KIF12, KIF19, KIF26A, KIFC2, KIFC3, KISS1R, KLF2, KLHDC8A, KLHL17, KLHL35, KPTN, KREMEN1, KREMEN2, KRT19, KRT7, KY, LAD1, LAG3, LAMA4, LAMA5, LAMB1, LAMC2, LAMC3, LAYN, LBX1, LBX2, LDLRAD4, LEF1, LFNG, LGI3, LHX3, LHX6, LHX8, LIF, LIMS2, LIN28A, LINGO1, LINGO3, LKAAEAR1, LMNA, LMTK3, LMX1A, LMX1B, LRP8, LRRC10B, LRRC24, LRRC25, LRRC26, LRRC71, LRRC73, LRRFIP1, LRRN4CL, LTBP2, LTBP3, LTBP4, LTBR, LY6G5C, LY6H, LYL1, MAB21L1, MAB21L2, MADCAM1, MAFA, MAFF, MAL, MAMDC2, MAN2A2, MAPK11, MATN4, MCRIP2, MDGA1, MECOM, MEDAG, MEIS3, MELTF, METRN, METRNL, MGLL, MLLT3, MMP15, MMP25, MMP28, MOGAT3, MROH6, MSC, MSX1, MSX2, MT1A, MT1E, MT1M, MT2A, MT3, MYCL, MYF5, MYF6, MYO1C, MYOD1, MYZAP, NAV2, NCCRP1, NDRG2, NDUFB10, NEURL1, NEUROD2, NFAM1, NFATC1, NFATC2, NFIA, NFIC, NFIX, NGFR, NHERF1, NIBAN3, NID1, NIPAL4, NKAIN4, NKD2, NKX3-2, NMUR1, NOC2L, NODAL, NOL3, NOL4L, NOTUM, NOVA2, NPAS1, NPB, NPDC1, NPR1, NPTXR, NPW, NR4A2, NR4A3, NR5A1, NRARP, NRXN2, NTN3, NTRK1, NTSR1, NUDT18, NXPH4, OLFML2A, OPLAH, OSR1, OSR2, P2RX2, P2RX5, PADI2, PANK4, PAQR4, PARM1, PAX3, PAX6, PAX7, PAX9, PCDH1, PCDH10, PCSK4, PCSK6, PDE1B, PDE2A, PDE4DIP, PDGFA, PDGFB, PDLIM2, PDXK, PDZD7, PEAK3, PFKP, PFN3, PGAM2, PGAP6, PGGHG, PHLDA2, PHLDA3, PHOX2A, PIEZO1, PIF1, PIP5KL1, PITX1, PITX2, PKP1, PKP3, PLAC9, PLAU, PLCH2, PLEC, PLEKHB1, PLEKHG5, PLEKHG6, PLEKHN1, PLLP, PLP2, PLXNC1, PLXND1, PMEPA1, PNMA8B, PNMT, PNPLA5, PODN, PODXL, PODXL2, POLR2F, POU2F2, POU2F3, POU3F2, POU3F3, PPL, PPM1J, PPM1N, PPP1R13B, PPP1R13L, PPP1R14A, PPP1R1B, PPT2, PRCD, PRDM12, PRDM16, PRKCG, PROB1, PRODH, PRR5, PRR5-ARHGAP8, PRRT1, PRRT4, PRRX1, PRRX2, PRTN3, PTGDS, PTGS1, PTH1R, PTH2, PTPRN, PVALB, PYM1, RAB11FIP4, RAB37, RABL6, RALGDS, RAMP1, RAMP2, RAP1GAP, RASD1, RASGRP2, RASIP1, RASL10A, RASL12, RASSF1, RASSF5, RBM24, RBPJL, RCN1, RCSD1, REEP6, RFLNA, RGMA, RGS10, RGS3, RGS9, RHBDL1, RHBDL3, RHOD, RHPN1, RIPK3, RIPOR1, RNF208, RNF39, ROBO3, RPS6KL1, RRAD, RTKN, RTN4RL1, RTN4RL2, RUNX2, RUNX3, SACK1F, SACK1G, SALL1, SAMD10, SAMD11, SARM1, SATB2, SAXO5, SCGB3A1, SCN1B, SCNN1A, SCRT1, SCRT2, SCUBE1, SECTM1, SERINC2, SEZ6, SFRP1, SFRP2, SFRP4, SFRP5, SH2B2, SH2D3C, SH3PXD2A, SHANK2, SHC2, SHE, SHISA4, SHROOM1, SIAH3, SIM2, SIX1, SIX2, SIX3, SKOR1, SLC12A8, SLC13A3, SLC15A3, SLC16A11, SLC16A8, SLC17A7, SLC22A23, SLC22A31, SLC25A10, SLC30A2, SLC37A2, SLC40A1, SLC51A, SLC67A1, SLC6A7, SLC7A10, SLC7A4, SLC8A2, SLC9A3, SLIT1, SMTNL2, SNAI1, SNAI3, SNAPC2, SNED1, SNTB1, SORBS3, SOWAHA, SOX10, SOX18, SOX2, SOX8, SPAG6, SPEG, SPNS2, SPOCK2, SRCIN1, SSTR4, ST6GALNAC2, STAC2, STC2, STXBP1, STXBP2, SUSD3, SYNC, SYNGR2, SYNGR3, SYNJ2, SYT15, SYT7, TACC1, TAF8, TAGLN2, TAMALIN, TAPBP, TBX1, TBX15, TBX18, TBX2, TBX21, TBX4, TCAP, TCEA3, TCF15, TCP11, TENT5B, TESC, TFAP2A, TGFB1I1, TGFBR3L, THBD, TIGD3, TINAGL1, TJP3, TLCD2, TLCD3B, TLE2, TLX2, TM7SF2, TMC4, TMC8, TMEM102, TMEM130, TMEM145, TMEM151A, TMEM151B, TMEM179, TMEM190, TMEM200B, TMEM221, TMEM235, TMEM278, TMEM52, TMEM54, TMEM59L, TMIE, TNFAIP2, TNFRSF12A, TNFRSF13C, TNFRSF18, TNFRSF1B, TNFRSF25, TNFRSF8, TOR4A, TP73, TRADD, TRANK1, TRIB3, TRIM47, TRIM7, TRIM71, TRNP1, TSC22D3, TSPAN4, TSPAN9, TSPEAR, TSSK3, TTBK1, TTC34, TTYH1, TUBA4A, TUBB6, TWIST1, TWIST2, UAP1L1, UNC5B, UNC93B1, UNCX, UPB1, UPK3A, USP2, UTF1, VAMP5, VAX2, VENTX, VGF, VSTM2L, VWA1, WDR97, WNK2, WNK4, WNT11, WNT3, WNT4, WNT5B, WNT7B, WNT9A, WNT9B, WWC1, XKR7, YBX2, YIF1A, ZAP70, ZBTB42, ZDHHC22, ZFPM1, ZFR, ZFYVE28, ZIC1, ZIC2, ZIC4, ZIC5, ZNF296, ZNF497, ZNF574
Column: 41467_2023_44506_MOESM7_ESM.xlsx-Bivalent_Promoters_2018-CYP26B1; 41467_2023_44506_MOESM8_ESM.xlsx-Bivalent_Promoters_2018-CYP26B1
Caption: Superenhancers based on H**3**  Supplemental Table 3

Genes (189): AIRE, ALX1, ALX3, ALX4, ARID3C, ASCL2, ASCL5, ATOH8, BARX1, BARX2, BHLHA9, BHLHE23, CASZ1, CDX1, CEBPB, CREB3L1, CREB5, DLX1, DLX2, DLX3, DLX4, DLX5, DLX6, DMRTA2, EBF2, EBF3, EGR1, EMX1, EMX2, ETV4, EVX1, FLI1, FOS, FOSB, FOSL1, FOXA3, FOXC2, FOXD1, FOXD2, FOXD3, FOXE3, FOXF1, FOXF2, FOXH1, FOXJ1, FOXL1, FOXN4, FOXO6, GATA3, GATA5, GBX2, GRHL1, GSC, HAND2, HES2, HES4, HES5, HES7, HEY1, HEYL, HIC1, HMX1, HOXA1, HOXA10, HOXA11, HOXA13, HOXA2, HOXA3, HOXA4, HOXA5, HOXA6, HOXA7, HOXA9, HOXB1, HOXB2, HOXB3, HOXB4, HOXB5, HOXB6, HOXB7, HOXD1, HOXD10, HOXD11, HOXD12, HOXD13, HOXD4, HOXD8, HOXD9, HR, HSF4, IRX2, IRX3, IRX4, ISL1, ISL2, KLF2, LBX1, LBX2, LEF1, LHX3, LHX6, LHX8, LMX1A, LMX1B, LRRFIP1, LYL1, MAFA, MAFF, MECOM, MEIS3, MSC, MSX1, MSX2, MYCL, MYF5, MYF6, MYOD1, NEUROD2, NFATC1, NFATC2, NFIA, NFIC, NFIX, NKX3-2, NPAS1, NR4A2, NR4A3, NR5A1, PAX3, PAX6, PAX7, PAX9, PHOX2A, PIF1, PITX1, PITX2, POU2F2, POU2F3, POU3F2, POU3F3, PRDM12, PRDM16, PRRX1, PRRX2, RBPJL, RUNX2, RUNX3, SALL1, SATB2, SCRT1, SCRT2, SIM2, SIX1, SIX2, SIX3, SNAI1, SNAI3, SOX10, SOX18, SOX2, SOX8, TBX1, TBX15, TBX18, TBX2, TBX21, TBX4, TCEA3, TCF15, TFAP2A, TIGD3, TLX2, TP73, TRNP1, TWIST1, TWIST2, UNCX, VAX2, VENTX, YBX2, ZBTB42, ZFPM1, ZFR, ZIC1, ZIC2, ZIC4, ZIC5, ZNF497, ZNF574
Column: 41467_2023_44506_MOESM7_ESM.xlsx-Bivalent_TF_2018-ID; 41467_2023_44506_MOESM8_ESM.xlsx-Bivalent_TF_2018-ID
Caption: Superenhancers based on H**3**  Supplemental Table 3

Genes (726): ABCA2, ABCC3, ABHD15, ABLIM2, ABR, ACHE, ACSS1, ADAM33, ADAM8, ADAMTS14, ADAMTS2, ADAMTS8, ADAMTSL2, ADAMTSL5, ADAP1, ADCY4, ADGRA1, ADM5, AFAP1L1, AFAP1L2, AGPAT2, AHNAK2, AIF1L, AIRE, ALDH1A3, ALOX15, ALOXE3, ANGPTL4, ANKLE1, ANKRD63, ANKRD65, ANO1, ANO9, ANXA2R, AP1M2, APC2, AQP5, ARHGAP27, ARHGAP45, ARID3C, ARMC7, ARRDC2, ARSI, ARTN, ASB13, ASCL2, ASCL5, ASIC4, ASPG, ATOH8, ATP2A3, B3GNT7, B3GNT9, B4GALNT1, B4GALNT3, BAIAP3, BARX1, BCL3, BCL6B, BEGAIN, BEST1, BHLHA9, BHLHE23, BLVRB, BMP7, C11orf96, C19orf33, C19orf73, C1QL1, C1QTNF1, C1QTNF12, C1QTNF5, C1orf167, C2orf81, C3orf52, C8orf82, C9orf50, CA12, CABIN1, CABP7, CACNA1G, CALY, CAMKK1, CARD10, CARNS1, CASKIN1, CASZ1, CATSPERZ, CAV2, CAVIN1, CAVIN3, CBLC, CBX4, CBX7, CBX8, CCDC102A, CCDC177, CCDC184, CCDC78, CCR10, CD34, CDC42BPG, CDC42EP5, CDC50B, CDH15, CDKN1A, CDX1, CEBPB, CELF2, CELSR1, CEND1, CERCAM, CES4A, CFAP276, CFAP92, CFAP97D1, CHPF, CHRDL2, CHRM4, CHRNA4, CHRNB1, CKB, CLCF1, CLDN4, CLDN6, CLDN7, CLDN9, CLIC3, CLMP, CNTNAP1, COL11A2, COL12A1, COL1A1, COL20A1, COL9A3, COLEC12, COPZ2, CORO6, COX6A2, COX6B2, COX7A1, COXFA4L2, CPNE5, CPNE7, CRACR2B, CREB3L1, CRH, CRIP1, CRLF1, CTDSP1, CYB561, CYGB, CYP1B1, CYP2S1, CYS1, DACT3, DES, DGKZ, DHH, DLK1, DLL1, DLL4, DLX1, DLX2, DLX3, DLX4, DLX5, DLX6, DNASE1L2, DNLZ, DOC2A, DOK7, DPF1, DSCAML1, DTX1, DUSP3, EBF2, EBF3, EEF1A2, EEF2, EFNA1, EFNA3, EGR1, EHBP1L1, ELAPOR1, EMILIN3, EMX1, EMX2, ENO2, ENTPD2, EPHX3, EPN3, EPOR, EPS8L1, ESPN, ESRP2, ETV4, EVX1, F2RL1, FAIM2, FAM107A, FAM131B, FAM133B, FAM174B, FAM229A, FAM78A, FBXL8, FBXO32, FGF11, FGF18, FGF19, FGF3, FGFR3, FIBCD1, FLI1, FLT3LG, FMNL1, FNDC5, FOS, FOSB, FOSL1, FOXA3, FOXC2, FOXD1, FOXD2, FOXE3, FOXF1, FOXF2, FOXH1, FOXL1, FOXO6, FRAT1, FRAT2, FSCN2, FSTL3, FXYD7, FZD5, GADD45B, GAL3ST4, GAS6, GATA3, GATA5, GBGT1, GBX2, GFER, GFPT2, GJC2, GJD3, GLIPR2, GNG8, GP1BB, GPR132, GPR25, GPR62, GRAMD2A, GRHL1, GRIN2D, GRIN3B, GSE1, HAGHL, HAND2, HAP1, HAPLN3, HES2, HES4, HES5, HES6, HES7, HEYL, HHIPL1, HIC1, HJV, HOXA1, HOXA10, HOXA11, HOXA13, HOXA2, HOXA3, HOXA4, HOXA5, HOXA6, HOXA7, HOXA9, HOXB1, HOXB2, HOXB3, HOXB4, HOXB5, HOXB6, HOXB7, HOXD10, HOXD11, HOXD12, HOXD13, HOXD4, HOXD8, HOXD9, HR, HS3ST6, HSD11B2, HSF4, HSPA12B, HTRA4, ICOSLG, IDUA, IFITM1, IFITM10, IGF2, IGFBPL1, IGSF9B, IL11, IL27RA, IL6R, INKA2, INSRR, IRX2, IRX4, ISL2, ISLR2, ITGA3, ITGA7, ITGA8, ITGB3, ITPR3, IZUMO1, JAG2, JPH3, JPH4, KAZALD1, KCNIP2, KCNJ9, KCNK15, KCNK3, KCNK4, KCNQ2, KCNQ4, KDM5B, KHK, KIAA1755, KIF12, KIF19, KIF26A, KIFC2, KISS1R, KLF2, KLHDC8A, KLHL17, KLHL35, KPTN, KREMEN1, KREMEN2, KRT19, KRT7, KY, LAD1, LAG3, LAMA4, LAMA5, LAMB1, LAMC2, LAMC3, LAYN, LBX2, LDLRAD4, LEF1, LFNG, LGI3, LHX3, LIF, LIMS2, LIN28A, LINGO1, LINGO3, LKAAEAR1, LMNA, LMTK3, LRP8, LRRC10B, LRRC24, LRRC25, LRRC26, LRRC71, LRRC73, LTBP2, LTBP3, LTBP4, LTBR, LY6G5C, LYL1, MAB21L1, MAB21L2, MADCAM1, MAFA, MAFF, MAMDC2, MAN2A2, MAPK11, MATN4, MCRIP2, MDGA1, MECOM, MEDAG, MELTF, METRN, METRNL, MGLL, MMP15, MMP25, MOGAT3, MROH6, MSC, MSX2, MT1A, MT1E, MT1M, MT2A, MT3, MYCL, MYF5, MYF6, MYO1C, MYOD1, NDRG2, NDUFB10, NEUROD2, NFAM1, NFATC1, NFATC2, NFIA, NFIC, NFIX, NGFR, NHERF1, NID1, NIPAL4, NKAIN4, NKD2, NMUR1, NOC2L, NODAL, NOL3, NOL4L, NOTUM, NPAS1, NPB, NPDC1, NPR1, NPTXR, NPW, NR4A2, NR5A1, NRARP, NRXN2, NTN3, NTRK1, NTSR1, NXPH4, OLFML2A, OPLAH, OSR1, OSR2, P2RX5, PADI2, PANK4, PAQR4, PAX3, PAX6, PAX9, PCDH1, PCSK4, PDE4DIP, PDGFA, PDGFB, PDLIM2, PDXK, PDZD7, PEAK3, PFN3, PGAM2, PGAP6, PGGHG, PHLDA2, PHLDA3, PIEZO1, PIF1, PIP5KL1, PITX1, PITX2, PKP3, PLAC9, PLAU, PLEC, PLEKHB1, PLEKHG5, PLEKHG6, PLEKHN1, PLLP, PLP2, PLXND1, PMEPA1, PNMA8B, PNMT, PODN, PODXL, PODXL2, POLR2F, POU2F3, POU3F2, POU3F3, PPL, PPM1J, PPM1N, PPP1R13B, PPP1R14A, PPP1R1B, PPT2, PRCD, PRDM16, PRKCG, PROB1, PRODH, PRR5, PRRT1, PRRT4, PRRX2, PRTN3, PTGDS, PTH1R, PTH2, PTPRN, PYM1, RAB11FIP4, RAB37, RALGDS, RAMP1, RAMP2, RAP1GAP, RASD1, RASGRP2, RASIP1, RASL10A, RASL12, RASSF1, RBM24, RBPJL, RCSD1, REEP6, RFLNA, RGMA, RGS10, RGS3, RHBDL1, RHBDL3, RHPN1, RIPK3, RIPOR1, RNF208, ROBO3, RPS6KL1, RRAD, RTKN, RTN4RL1, RTN4RL2, SACK1F, SACK1G, SALL1, SAMD10, SAMD11, SATB2, SAXO5, SCN1B, SCNN1A, SCRT2, SCUBE1, SECTM1, SEPTIN4, SEPTIN5, SEPTIN9, SERINC2, SEZ6, SFRP1, SFRP2, SFRP5, SH2B2, SH2D3C, SH3PXD2A, SHC2, SHE, SHISA4, SHROOM1, SIAH3, SIM2, SIX1, SIX2, SIX3, SKOR1, SLC12A8, SLC13A3, SLC15A3, SLC16A11, SLC16A8, SLC17A7, SLC22A23, SLC22A31, SLC30A2, SLC37A2, SLC67A1, SLC6A7, SLC7A10, SLC7A4, SLC8A2, SLC9A3, SMTNL2, SNAI1, SNAI3, SNAPC2, SNTB1, SORBS3, SOWAHA, SOX10, SOX18, SOX2, SOX8, SPEG, SPNS2, SPOCK2, SSTR4, ST6GALNAC2, STAC2, STC2, STXBP1, SUSD3, SYNC, SYNGR2, SYNGR3, SYT15, SYT7, TAGLN2, TAMALIN, TAPBP, TBX1, TBX15, TBX18, TBX2, TBX4, TCAP, TCEA3, TCF15, TCP11, TENT5B, TESC, TFAP2A, TGFB1I1, TGFBR3L, THBD, TIGD3, TINAGL1, TLCD2, TLCD3B, TLE2, TLX2, TM7SF2, TMC4, TMC8, TMEM102, TMEM145, TMEM151B, TMEM179, TMEM190, TMEM200B, TMEM221, TMEM235, TMEM278, TMEM52, TMEM54, TMIE, TNFAIP2, TNFRSF12A, TNFRSF13C, TNFRSF18, TNFRSF1B, TNFRSF25, TNFRSF8, TOR4A, TRADD, TRANK1, TRIM47, TRIM7, TRNP1, TSC22D3, TSPAN4, TSPAN9, TSSK3, TTBK1, TTYH1, TUBA4A, TWIST1, TWIST2, UAP1L1, UNC5B, UNC93B1, UNCX, UPK3A, USP2, UTF1, VAMP5, VENTX, VGF, WNK4, WNT11, WNT4, WNT5B, WNT9A, XKR7, YBX2, YIF1A, ZAP70, ZBTB42, ZDHHC22, ZFYVE28, ZIC2, ZIC4, ZIC5, ZNF296, ZNF497, ZNF574
Column: 41467_2023_44506_MOESM8_ESM.xlsx-SE_shared_w_dbSUPER_gene_names-Symbol
Caption: The craniofacial-specific superenhancers (CSSEs) were smaller than all craniofacial superenhancers (median 37.**4**)  Supplemental Table 4

Genes (40): ACP5, AGAP2, AGAP3, ANKRD35, C1QL4, CELSR3, CHRND, COL7A1, CRABP1, DNAJC22, ECEL1, EDN3, EML2, FAM131C, FLT4, FOXJ1, FZD9, GIPR, GNG13, HEY1, HMX1, IRX3, KCNAB3, LBX1, LRRN4CL, MARCHF9, MEIS3, MLLT3, NOVA2, P2RX2, PRDM12, SCGB3A1, SLIT1, STXBP2, TP73, TSPEAR, VAX2, WNT3, WNT7B, WNT9B
Column: 41467_2023_44506_MOESM8_ESM.xlsx-SE_share_w_heart_gene_names-Symbol
Caption: The craniofacial-specific superenhancers (CSSEs) were smaller than all craniofacial superenhancers (median 37.**4**)  Supplemental Table 4

Genes (37): AGAP1, ALX3, ALX4, CILP2, CPXM1, CXCL12, CYP26A1, CYP26B1, CYP26C1, DMRTA2, DOC2B, ELOVL3, FAM47E, FAM47E-STBD1, FBP1, FOXD3, FOXN4, GALNT9, GPR150, GSC, KCNC1, KCNF1, LHX6, LMX1A, LMX1B, LY6H, MSX1, NKX3-2, PDE1B, PNPLA5, PTGS1, PVALB, RNF39, SPAG6, TMEM130, TTC34, ZFR
Column: 41467_2023_44506_MOESM8_ESM.xlsx-SE_unique_to_CF_gene_names-Symbol
Caption: The craniofacial-specific superenhancers (CSSEs) were smaller than all craniofacial superenhancers (median 37.**4**)  Supplemental Table 4

Genes (20): CBX3, CYCS, HNRNPA2B1, HOXA1, HOXA10, HOXA11, HOXA13, HOXA2, HOXA3, HOXA4, HOXA5, HOXA6, HOXA7, HOXA9, NFE2L3, NPVF, OSBPL3, SKAP2, SNX10, SPMIP4
Column: 41467_2023_44506_MOESM11_ESM.xlsx-Sheet1-Gene
Caption: HiC analysis of chromosome **7**  Supplemental Table 7

Paper: PMC10762089 (part 2 of 2)
